Source: Rummagene, which extracts columns of genes from supplementary tables. Genes are given as human symbols even where the study used another organism, and not in the table's order.

Genes (1059): A2M, AARD, ABAT, ABHD6, ABLIM3, ABRA, ACBD7, ACE2, ACHE, ACKR1, ACTA1, ACTA2, ACTN3, ADAM11, ADAM12, ADAM19, ADAMTS15, ADAMTS19, ADAMTS2, ADAMTSL5, ADGRB2, ADGRG2, ADIRF, ADISSP, ADM2, ADRA1D, ADRA2C, ADRB2, AHNAK2, AKR1B15, ALCAM, ALDH1A1, ALDH1B1, ALDH1L2, ALOX12, ALPL, AMER3, AMOT, AMOTL2, ANGPT1, ANGPTL4, ANK1, ANKRD1, ANKRD36B, ANKRD63, ANLN, ANO1, ANO4, ANXA1, APBA1, APCDD1, APCDD1L, APLNR, APLP1, APOC1, ARAP3, ARFGEF3, ARHGAP11A, ARHGAP24, ARHGDIB, ARHGEF28, ARID5A, ARID5B, ARMH4, ARNT2, ART5, ASAH1, ASB12, ASB2, ASF1B, ASPM, ASS1, ASTN1, ATAD2, ATF3, ATF5, ATP13A4, ATP2A2, ATP2A3, ATP2B1, ATP2B2, ATP6V1E2, ATP8A1, ATP8A2, AURKB, AUTS2, B3GNT2, BAALC, BAIAP2L1, BARX2, BASP1, BCAR3, BICDL1, BID, BIRC5, BMERB1, BMP2, BMP4, BRINP1, BRINP2, BRIP1, BST1, BTG2, BUB1, BUB1B, C10orf71, C11orf87, C12orf75, C14orf132, C14orf180, C1orf105, C1orf21, C21orf58, CA5B, CABLES1, CACHD1, CACNA1G, CACNA1I, CACNG4, CADM3, CADPS2, CALB2, CALML3, CAMKK1, CAPN6, CASQ2, CBFA2T3, CBLN1, CBY3, CCBE1, CCDC181, CCDC33, CCDC34, CCDC60, CCDC80, CCDC85A, CCDC88C, CCKBR, CCN1, CCN2, CCN4, CCNA2, CCNB1, CCNB2, CCRL2, CD44, CD47, CDC20, CDC25C, CDC42EP1, CDC42EP2, CDC42EP3, CDC42EP5, CDC6, CDC7, CDCA2, CDCA3, CDCA5, CDCA8, CDH11, CDH13, CDH4, CDK1, CDS1, CDT1, CELF5, CELSR1, CENPA, CENPE, CENPF, CENPK, CENPU, CEP55, CERS1, CFAP74, CFC1, CHAC1, CHCHD2, CHN1, CHRM1, CHRM2, CHRNA3, CHST1, CHST11, CHST15, CHST6, CILP, CIT, CITED2, CKAP2L, CKMT2, CKS2, CLCNKB, CLDN19, CLDN6, CLIC5, CLIP2, CLMP, CLSTN2, CLU, CMBL, CMTM5, CNGA1, CNN1, CNNM1, CNR1, CNTFR, CNTN3, CNTN4, CNTN5, CNTNAP2, COBL, COL11A2, COL12A1, COL1A1, COL1A2, COL23A1, COL3A1, COL6A3, COL6A6, COL8A1, COL9A3, COLEC12, COLQ, CORIN, COTL1, CPM, CPNE5, CPT1B, CPVL, CPXM2, CREB3L1, CREB5, CRIM1, CRIP1, CRYAB, CSDC2, CSRNP1, CTNNA2, CTSC, CUX2, CX3CL1, CXCL12, CXCR4, CYP26B1, CYSLTR1, DAB1, DAB2, DACH2, DAPK2, DCDC1, DCLK1, DCLK2, DCX, DDAH1, DDX60, DEPDC1, DEPDC1B, DEPTOR, DES, DGCR6, DGKI, DHRS9, DIAPH2, DLG2, DLG3, DLGAP1, DLGAP5, DLK2, DLL3, DMTN, DNAJA4, DNPH1, DOCK5, DOK3, DOK6, DOP1B, DRC4, DRD1, DRP2, DSC3, DSE, DTNA, DUSP4, DUSP6, DUSP8, E2F8, ECE2, ECHDC3, ECT2, EDIL3, EDN1, EDNRB, EFEMP1, EFHD2, EFNA1, EFNA5, EFNB2, EGR2, EHD2, EHD3, ELF4, ELMOD1, EME1, EMILIN1, EMILIN3, EML1, EMP2, ENC1, ENDOD1, ENTPD3, EPAS1, EPB41L4B, EPHA10, EPPK1, EPS8, ESPL1, ESR2, ETS1, ETV2, ETV4, EVL, EXO1, EXOSC5, F11R, F3, FAM111A, FAM131C, FAM13C, FAM171B, FAM216A, FANCA, FANCD2, FANCI, FAT3, FBLL1, FBLN2, FBN1, FBN2, FBXL14, FBXO40, FER1L6, FEZ1, FGD5, FGF10, FGF13, FGF18, FGF7, FHL1, FHL2, FIBIN, FILIP1L, FLI1, FLNB, FLRT2, FLRT3, FLT1, FMOD, FN1, FOSB, FOSL2, FOXC1, FOXM1, FOXO1, FOXO6, FREM1, FRMD6, FRMPD3, FRY, FSHR, FST, FZD1, FZD7, GABRB2, GAD1, GADD45A, GALNT5, GAP43, GAREM2, GAS2L3, GASK1B, GBP4, GCH1, GCNT1, GDF10, GDF6, GDPD2, GEM, GFPT2, GFRA1, GFRA3, GGT5, GJA4, GJA5, GLIPR2, GLP1R, GNAZ, GNG11, GNG2, GNPTAB, GPAT2, GPC3, GPD1L, GPR158, GPR19, GPR22, GPR3, GPR37, GPR39, GPR85, GPRIN3, GRAP2, GRB10, GREB1L, GRIA1, GRIA3, GRIA4, GRID1, GRIK1, GRIP2, GRK5, GRPR, GTSE1, GUCY1A2, GXYLT2, H2AC25, HAMP, HAND1, HAPLN1, HAS2, HASPIN, HBEGF, HEY2, HEYL, HHIPL1, HIVEP3, HJURP, HLA-B, HMGCLL1, HMMR, HOMER1, HOMER2, HOXB2, HOXB3, HS3ST1, HS3ST3B1, HS6ST2, HTRA1, HUNK, HYKK, ICAM4, ID1, IGF2, IGFBP3, IGSF11, IL17RD, IL1R1, IL1RAPL1, IL7, INA, INHBA, INHBE, INPP4B, INSRR, IQGAP3, IRX1, IRX2, IRX4, ISL1, ITGA1, ITGA8, ITGA9, ITGB1BP2, ITGB8, ITPKB, IVNS1ABP, JAK3, JAM2, JCAD, KANK4, KCNA1, KCNA4, KCNA5, KCNA6, KCNA7, KCND3, KCNH7, KCNIP4, KCNJ11, KCNK3, KCNK6, KCNMA1, KCNQ2, KCNQ4, KCNQ5, KCP, KCTD12, KCTD16, KHK, KIAA0319, KICS2, KIF11, KIF14, KIF17, KIF18A, KIF18B, KIF20A, KIF2C, KIF4A, KIF5C, KIRREL1, KITLG, KLF15, KLF6, KLHL14, KLRD1, KLRF1, L1CAM, L3MBTL4, LACC1, LAMA1, LAMA2, LAMA4, LAMP5, LAYN, LDHD, LDLRAD4, LGALS3, LGI2, LHX2, LILRB3, LIMCH1, LINGO1, LIPA, LIPG, LMCD1, LMO2, LMO4, LOC728392, LPAR3, LPGAT1, LRAT, LRATD2, LRP1B, LRRC10, LRRC3, LRRC4, LRRC55, LRRC8C, LRRK2, LRRN2, LRRTM1, LRRTM3, LSAMP, LYNX1, LZTS1, MAB21L2, MACF1, MAD2L1, MAFB, MAFF, MAGEC3, MAMLD1, MAN2A1, MAOA, MAP1B, MAP1LC3A, MAP2, MAP3K7CL, MAP6, MAPK15, MAPK4, MARVELD3, MAST1, MATK, MBTPS2, MCCC2, MCM10, MDGA1, MDGA2, ME3, MECOM, MED12L, MEF2C, MGARP, MGST1, MICAL1, MKI67, MMP11, MMP2, MND1, MPPED2, MRAP2, MRGPRF, MRPL36, MTHFD1, MTMR11, MTMR7, MTUS1, MTUS2, MXRA5, MYBL2, MYBPHL, MYC, MYCBPAP, MYCN, MYH11, MYH15, MYL2, MYLK, MYO16, MYO5B, MYOF, MYOM3, NAAA, NABP1, NACAD, NAV1, NCAPG, NCAPH, NCKAP5, NDC80, NEB, NEDD9, NEIL3, NEK2, NELL1, NELL2, NEXMIF, NFE2, NHSL2, NIBAN1, NIPAL4, NKAIN1, NKD1, NKX3-1, NLGN1, NMNAT2, NOG, NOL4, NOS3, NOX1, NPAS4, NPFFR2, NPPA, NPR1, NPY, NR2C2AP, NR2F1, NR2F2, NR3C2, NR4A1, NR4A3, NRG1, NRK, NRXN3, NSG1, NTM, NTN4, NTRK1, NTRK2, NTRK3, NUAK2, NUF2, NUSAP1, NXPH1, NXPH2, OBI1, ODAM, OPCML, OTOG, OTX2, OXCT1, P2RX1, P2RY1, PABPC4, PACRG, PACSIN1, PAG1, PAPPA, PAPPA2, PAQR6, PAQR9, PARM1, PARP1, PARPBP, PAX3, PAX6, PBK, PCARE, PCDH18, PCDH20, PCDH9, PCLAF, PCOLCE2, PCSK6, PDE11A, PDE3A, PDE4C, PDE5A, PDGFRB, PDLIM3, PDPN, PDZRN4, PEAR1, PEG10, PELO, PER3, PFKFB2, PGA5, PGBD5, PHACTR1, PHEX, PHLDA1, PIEZO2, PIF1, PIMREG, PITX3, PKN3, PLA2G4C, PLAT, PLAU, PLCB2, PLCG2, PLCXD3, PLEKHA4, PLEKHG1, PLIN5, PLK1, PLP1, PLP2, PLPP3, PLXNA2, PMAIP1, PNMA3, POLQ, POSTN, POU3F2, POU4F1, PPM1E, PPM1H, PPP1R15A, PPP1R1C, PPP1R3E, PPP2R2B, PRC1, PRDM1, PRDM16, PRELP, PRKCB, PRKCD, PRKCQ, PRKD1, PRKG1, PRKG2, PRLR, PROCR, PRODH, PROM1, PRR11, PRR16, PRR36, PRSS16, PRSS23, PRUNE2, PSD4, PTCHD1, PTGER3, PTK2B, PTPN3, PTPN5, PTPRE, PTPRH, PTPRU, PTTG1, QPCT, QRFPR, RAB33A, RAB39B, RAB3B, RACGAP1, RAI2, RALYL, RAMP1, RAP1GAP2, RAPGEF5, RASD1, RASGRP1, RASGRP3, RASL11B, RASSF10, RBM46, RBP1, RGS14, RGS4, RGS6, RGS9, RHOQ, RHOU, RHPN1, RIMS4, RIN1, RMI2, RND3, RNF144A, RNF157, RNF182, RPS4X, RPS6KA2, RTKN2, RTL5, RTL8C, RTN4R, RYR1, S1PR3, SACK1D, SALL3, SAMD11, SAMD13, SAMD14, SAMD5, SASH1, SCD5, SCG5, SCN5A, SCN7A, SCUBE3, SEC14L5, SELENOS, SEMA3C, SEMA3D, SEMA3E, SEMA5B, SEMA7A, SERPINB8, SERPINE1, SERPINI1, SERTM1, SFXN2, SGIP1, SGK1, SH3GL3, SH3RF3, SH3TC2, SHANK1, SHANK2, SHD, SHISA2, SHISAL1, SKA3, SLC10A4, SLC12A8, SLC16A14, SLC22A3, SLC22A31, SLC22A9, SLC26A5, SLC27A6, SLC2A12, SLC43A1, SLC47A1, SLC5A1, SLC5A9, SLC6A19, SLC6A20, SLC6A6, SLC7A11, SLC7A3, SLC7A5, SLC7A7, SLCO3A1, SLFN12, SLIT1, SLIT2, SLITRK5, SLN, SMCO4, SMOC2, SMPDL3B, SMTNL1, SNAI2, SNAP25, SNAP91, SNX32, SORCS2, SORCS3, SORL1, SOX6, SOX8, SOX9, SPAG5, SPARC, SPATA13, SPATS1, SPC24, SPHKAP, SPINT1, SPON1, SPRY1, SPRY4, SRGAP3, SRRM4, ST6GAL2, STAB2, STARD13, STC2, STK17B, STMN2, STUM, STXBP6, STYK1, SULF1, SULF2, SUSD4, SUSD5, SYNDIG1, SYNJ2, SYNM, SYNPO, SYNPO2L, SYP, SYT11, SYT13, SYT6, SYTL4, SYTL5, TAF4B, TAFA5, TAGLN, TAGLN2, TAL1, TANC1, TBC1D4, TBX18, TBX4, TCEAL5, TCEAL7, TCF21, TEK, TENM2, TENM3, TENT5B, TESC, TESMIN, TFAP4, TFPI, TFPI2, TGFA, TGFB3, TGFBR3, THBD, THBS1, THBS4, THNSL1, THSD4, THY1, TIAM2, TK1, TLCD4, TLE1, TLL2, TMCC3, TMEM120B, TMEM121, TMEM150C, TMEM163, TMEM176A, TMEM176B, TMEM191B, TMEM200B, TMEM200C, TMEM255A, TMEM37, TMEM47, TMEM72, TMEM92, TMSB4X, TMTC1, TNFAIP2, TNFAIP3, TNFRSF12A, TNK2, TNS1, TOP1MT, TOP2A, TP53INP1, TP53INP2, TPCN2, TPD52L1, TPM4, TPO, TPX2, TRABD2B, TRIB3, TRIL, TRIM38, TRIM9, TRIP13, TROAP, TRPC3, TSHZ3, TSPAN11, TSPAN13, TSPAN15, TTBK1, TTC29, TTC39A, TTF2, TTK, TUBB2A, TUBB3, TULP1, TWIST1, UBE2C, UBE2L6, UCHL1, UNC79, UNC80, UPB1, USP18, VAV3, VCAM1, VCAN, VEGFC, VSNL1, VSTM2L, VTN, VWC2, WAS, WDR72, WIPF3, WNT2, WNT5B, WT1, XPR1, XYLT1, YY2, ZC2HC1A, ZFHX4, ZFPM1, ZIC3, ZMAT4, ZNF132, ZNF25, ZNF385B, ZNF441, ZNF485, ZNF502, ZNF528, ZNF536, ZNF559, ZNF563, ZNF595, ZNF69, ZNF717, ZNF761, ZNF813, ZSCAN1, ZSCAN18
Column: 41467_2018_3714_MOESM4_ESM.xlsx-Sheet1-Supplementary_Data_1_Differentially_Expressed_Genes
Caption: by combining gene expression and chromatin immunoprecipitation sequencing (ChIP-seq) analysis. Expression profiling of day **1**  Supplementary Data 1(XLSX 145 kb)

Genes (227): ABAT, ABHD6, ADAM11, ADAMTS19, ADGRB2, ADIRF, ADRA2C, ADRB2, ALCAM, ALDH1B1, AMER3, ANGPT1, ANLN, APCDD1, ARHGAP24, ARMH4, ART5, ASS1, ATP2A3, ATP8A1, BARX2, BID, BUB1, BUB1B, CABLES1, CACHD1, CACNA1G, CBFA2T3, CCDC181, CCDC33, CD44, CDC7, CDCA2, CDCA3, CDS1, CELSR1, CENPF, CFC1, CHN1, CITED2, CLCNKB, CLIC5, CNTNAP2, CORIN, CPNE5, CTSC, CUX2, DDX60, DEPDC1, DEPTOR, DGCR6, DLG2, DOCK5, DOP1B, DRD1, DSE, E2F8, ECHDC3, ECT2, EDNRB, EME1, EMP2, ESR2, EXO1, EXOSC5, F3, FANCA, FBN2, FBXO40, FGF13, FGF18, FHL2, FOXO1, FOXO6, GFPT2, GJA5, GPAT2, GPR39, GRB10, GREB1L, GRID1, GRK5, GXYLT2, HAND1, HEY2, HMGCLL1, IL17RD, IRX1, IRX2, IRX4, JCAD, KANK4, KCNA4, KCNA5, KCNH7, KCNQ4, KCNQ5, KCTD12, KIF14, KLHL14, L3MBTL4, LAMA2, LAMA4, LDHD, LDLRAD4, LILRB3, LINGO1, LMO4, LRATD2, LRRC10, LRRK2, LRRN2, LZTS1, MAD2L1, MAOA, MAPK4, MCCC2, MDGA1, MGST1, MKI67, MND1, MRAP2, MRGPRF, MRPL36, MTHFD1, MTUS1, MTUS2, MYCN, MYL2, NABP1, NAV1, NEB, NEIL3, NEK2, NKAIN1, NOG, NOS3, NOX1, NPFFR2, NPPA, NR3C2, NTRK3, NUF2, ODAM, OTOG, PACRG, PAPPA2, PARP1, PAX3, PDE5A, PDPN, PHACTR1, PIF1, PKN3, PLCB2, PLCG2, PLCXD3, PLEKHG1, POSTN, PPP2R2B, PRDM16, PRKCQ, PROM1, PRR11, PTPN3, PTPRE, PTPRU, PTTG1, RACGAP1, RALYL, RASGRP1, RASGRP3, RHOQ, RHPN1, RNF144A, RTKN2, RTN4R, SCN5A, SCUBE3, SGIP1, SH3TC2, SLC12A8, SLC16A14, SLC27A6, SLC6A6, SLCO3A1, SLIT1, SMCO4, SORCS3, SORL1, SPATA13, SPHKAP, SPINT1, SRRM4, STARD13, STUM, STXBP6, SUSD4, SYTL4, TANC1, TBC1D4, TGFBR3, THNSL1, THSD4, TK1, TLCD4, TMEM120B, TMEM163, TMEM176A, TMEM200C, TMEM37, TMTC1, TNFAIP3, TNK2, TOP1MT, TPCN2, TPD52L1, TRPC3, TSPAN15, TTF2, USP18, VCAM1, VCAN, VSTM2L, WNT2, WNT5B, ZIC3
Column: 41467_2018_3714_MOESM5_ESM.xlsx-Sheet1-Supplementary_Data_2_Overlapping_ChIP_and_RNAseq_gene_sets
Caption: Intersection of NKX**2**  Supplementary Data 2(XLSX 50 kb)

Genes (199): ACBD7, ACTN3, ADGRG2, ADISSP, AHNAK2, ALOX12, ANKRD36B, ANKRD63, APOC1, ARHGAP11A, ASF1B, ASPM, ATP6V1E2, AURKB, BAIAP2L1, BIRC5, BRIP1, C10orf71, C12orf75, C21orf58, CAMKK1, CBY3, CCDC34, CCDC60, CCNA2, CCNB1, CCNB2, CCRL2, CDC20, CDC25C, CDC42EP5, CDC6, CDCA5, CDCA8, CDK1, CDT1, CELF5, CENPA, CENPE, CENPK, CENPU, CEP55, CERS1, CFAP74, CHCHD2, CHST6, CIT, CKAP2L, CKS2, CLDN19, CLDN6, CMBL, CNGA1, COL23A1, COLEC12, CRIP1, DEPDC1B, DIAPH2, DLGAP5, DLL3, DMTN, DNPH1, ECE2, EFHD2, ESPL1, F11R, FAM131C, FAM13C, FAM216A, FANCD2, FANCI, FGF13, FOXM1, FREM1, GAS2L3, GGT5, GPD1L, GPRIN3, GTSE1, H2AC25, HAMP, HASPIN, HJURP, HMMR, HOXB2, HOXB3, ICAM4, IQGAP3, JAK3, KCNJ11, KHK, KICS2, KIF11, KIF17, KIF18A, KIF18B, KIF20A, KIF2C, KIF4A, KLF15, KLRF1, LGALS3, LPAR3, LRRC3, MAP3K7CL, MAPK15, MARVELD3, MAST1, MATK, MCM10, MYBL2, MYCBPAP, NCAPG, NCAPH, NDC80, NR2C2AP, NUSAP1, P2RX1, PARM1, PARPBP, PBK, PCLAF, PCOLCE2, PCSK6, PEG10, PER3, PIMREG, PITX3, PLEKHA4, PLIN5, PLK1, PLP2, PNMA3, POLQ, POU3F2, PPP1R1C, PPP1R3E, PRC1, PRODH, PRR36, PTPN5, RAB3B, RASSF10, RGS14, RIN1, RMI2, RNF157, RPS4X, SACK1D, SALL3, SAMD13, SAMD5, SASH1, SFXN2, SH3GL3, SKA3, SLC22A31, SLC43A1, SLC5A1, SMPDL3B, SMTNL1, SNAP91, SNX32, SORCS2, SOX8, SPAG5, SPC24, STK17B, TAF4B, TESMIN, TFAP4, TMEM121, TMEM176B, TMEM191B, TMEM255A, TMEM92, TOP2A, TPX2, TRIP13, TROAP, TTBK1, TTK, UBE2C, UBE2L6, UNC79, WAS, WDR72, ZNF132, ZNF25, ZNF441, ZNF485, ZNF502, ZNF559, ZNF563, ZNF595, ZNF69, ZNF717, ZSCAN1, ZSCAN18
Column: 41467_2018_3714_MOESM5_ESM.xlsx-Sheet1-Unnamed_1
Caption: Intersection of NKX**2**  Supplementary Data 2(XLSX 50 kb)

Genes (315): ABRA, ADAM12, ADAMTS15, ADAMTS2, AMOT, ANK1, ANKRD1, APBA1, APCDD1L, ARAP3, ARHGEF28, ARID5B, ARNT2, ASAH1, ASB2, ASTN1, ATP13A4, ATP2A2, ATP2B1, ATP2B2, AUTS2, B3GNT2, BASP1, BCAR3, BMP2, BMP4, BTG2, C11orf87, C14orf132, C14orf180, CA5B, CACNG4, CALML3, CASQ2, CBLN1, CCBE1, CCDC80, CCDC88C, CCN1, CCN2, CD47, CDC42EP2, CDC42EP3, CDH11, CDH13, CDH4, CHRM2, CHST1, CHST11, CHST15, CLMP, CLSTN2, CNTN3, CNTN4, CNTN5, COBL, COL1A2, COL8A1, COLQ, COTL1, CPM, CPVL, CREB5, CRIM1, CSRNP1, CTNNA2, CXCL12, CXCR4, CYP26B1, DAB1, DCLK1, DCLK2, DDAH1, DGKI, DHRS9, DLGAP1, DOK6, DRP2, DSC3, DUSP4, DUSP6, EFNA5, EFNB2, EGR2, EML1, ENC1, EPAS1, ETS1, ETV4, EVL, FAT3, FBLL1, FBXL14, FER1L6, FEZ1, FGF10, FGF7, FILIP1L, FLI1, FLNB, FLRT2, FLRT3, FLT1, FMOD, FN1, FOSB, FOSL2, FOXC1, FRMD6, FRY, FSHR, FZD1, FZD7, GABRB2, GADD45A, GALNT5, GAP43, GCH1, GCNT1, GDF10, GFRA1, GPC3, GPR158, GPR22, GPR37, GRAP2, GRIA1, GRIA3, GRIA4, GRPR, HAPLN1, HAS2, HIVEP3, HS3ST1, HS3ST3B1, HS6ST2, HTRA1, IGF2, IGFBP3, IGSF11, INHBA, INPP4B, ISL1, ITGA9, ITGB8, IVNS1ABP, KCND3, KCNIP4, KCNK3, KCNMA1, KCNQ2, KCTD16, KIAA0319, KITLG, KLF6, LAMA1, LAMP5, LGI2, LHX2, LIMCH1, LIPA, LMCD1, LMO2, LPGAT1, LRP1B, LRRC4, LRRC55, LRRTM1, LSAMP, MAB21L2, MAFB, MAMLD1, MAN2A1, MAP1B, MAP2, MECOM, MED12L, MEF2C, MXRA5, MYBPHL, MYC, MYH11, MYLK, MYO16, MYO5B, NCKAP5, NEDD9, NELL1, NELL2, NIBAN1, NIPAL4, NKD1, NLGN1, NMNAT2, NPY, NR2F1, NR2F2, NR4A3, NRG1, NRXN3, NTM, NTN4, NTRK2, NUAK2, NXPH1, OPCML, OTX2, P2RY1, PABPC4, PAG1, PAPPA, PAX6, PCARE, PCDH18, PCDH9, PDE3A, PDE4C, PDLIM3, PDZRN4, PGBD5, PHLDA1, PIEZO2, PLAU, PLPP3, PLXNA2, PMAIP1, PPM1H, PRDM1, PRKCD, PRKD1, PRKG2, PRLR, PRSS16, PRUNE2, PTGER3, PTK2B, QRFPR, RAI2, RAPGEF5, RASL11B, RGS6, RGS9, RHOU, RND3, RNF182, SAMD11, SEMA3C, SEMA3D, SEMA3E, SEPTIN4, SERPINB8, SH3RF3, SHANK2, SHISAL1, SLC5A9, SLC6A19, SLC7A11, SLC7A5, SLIT2, SLITRK5, SMOC2, SNAP25, SOX6, SOX9, SPRY1, SPRY4, SRGAP3, ST6GAL2, STAB2, STC2, SULF1, SULF2, SYNDIG1, SYNM, SYNPO2L, SYT13, SYT6, TAFA5, TAGLN, TBX18, TENM2, TENM3, TESC, TFPI, TGFA, TGFB3, THBS1, THBS4, TIAM2, TLE1, TMEM200B, TMEM72, TNFAIP2, TNS1, TPO, TRABD2B, TRIM9, TSHZ3, TSPAN13, TTC39A, TULP1, TWIST1, UCHL1, VAV3, VEGFC, VSNL1, VWC2, WIPF3, WT1, XPR1, XYLT1, ZFHX4, ZMAT4, ZNF385B, ZNF536
Column: 41467_2018_3714_MOESM5_ESM.xlsx-Sheet1-Unnamed_2
Caption: Intersection of NKX**2**  Supplementary Data 2(XLSX 50 kb)

Genes (321): A2M, AARD, ABLIM3, ACE2, ACHE, ACKR1, ACTA1, ACTA2, ADAM19, ADAMTSL5, ADM2, ADRA1D, AKR1B15, ALDH1A1, ALDH1L2, ALPL, AMOTL2, ANGPTL4, ANO1, ANO4, ANXA1, APLNR, APLP1, ARFGEF3, ARHGDIB, ARID5A, ASB12, ATAD2, ATF3, ATF5, ATP8A2, BAALC, BICDL1, BMERB1, BRINP1, BRINP2, BST1, C1orf105, C1orf21, CACNA1I, CADM3, CADPS2, CALB2, CAPN6, CCDC80, CCDC85A, CCKBR, CCN4, CDC42EP1, CHAC1, CHRM1, CHRNA3, CILP, CKMT2, CLIP2, CLU, CMTM5, CNN1, CNNM1, CNR1, CNTFR, COL11A2, COL12A1, COL1A1, COL3A1, COL6A3, COL6A6, COL9A3, CPT1B, CPXM2, CREB3L1, CRYAB, CSDC2, CX3CL1, CYSLTR1, DAB2, DACH2, DAPK2, DCDC1, DCX, DES, DLG3, DLK2, DNAJA4, DOK3, DRC4, DTNA, DUSP8, EDIL3, EDN1, EFEMP1, EFNA1, EHD2, EHD3, ELF4, ELMOD1, EMILIN1, EMILIN3, ENDOD1, ENTPD3, EPB41L4B, EPHA10, EPPK1, EPS8, ETV2, FAM111A, FAM171B, FBLN2, FBN1, FGD5, FHL1, FIBIN, FRMPD3, FST, GAD1, GAREM2, GASK1B, GBP4, GDF6, GDPD2, GEM, GFRA3, GJA4, GLIPR2, GLP1R, GNAZ, GNG11, GNG2, GNPTAB, GPR19, GPR3, GPR85, GRIK1, GRIP2, GUCY1A2, HBEGF, HEYL, HHIPL1, HLA-B, HOMER1, HOMER2, HUNK, HYKK, ID1, IL1R1, IL1RAPL1, IL7, INA, INHBE, INSRR, ITGA1, ITGA8, ITGB1BP2, ITPKB, JAM2, KCNA1, KCNA6, KCNA7, KCNK6, KCP, KIF5C, KIRREL1, KLRD1, L1CAM, LACC1, LAYN, LIPG, LOC728392, LRAT, LRRC8C, LRRTM3, LYNX1, MACF1, MAFF, MAGEC3, MAP1LC3A, MAP6, MBTPS2, MDGA2, ME3, MGARP, MICAL1, MMP11, MMP2, MPPED2, MTMR11, MTMR7, MYH15, MYOF, MYOM3, NAAA, NACAD, NEXMIF, NFE2, NHSL2, NKX3-1, NOL4, NPAS4, NPR1, NR4A1, NRK, NSG1, NTRK1, NXPH2, OBI1, OXCT1, PACSIN1, PAQR6, PAQR9, PCDH20, PDE11A, PDGFRB, PEAR1, PELO, PFKFB2, PGA5, PHEX, PLA2G4C, PLAT, PLP1, POU4F1, PPM1E, PPP1R15A, PRELP, PRKCB, PRKG1, PROCR, PRR16, PRSS23, PSD4, PTCHD1, PTPRH, QPCT, RAB33A, RAB39B, RAMP1, RAP1GAP2, RASD1, RBM46, RBP1, RGS4, RIMS4, RPS6KA2, RTL5, RTL8C, RYR1, S1PR3, SAMD14, SCD5, SCG5, SCN7A, SEC14L5, SELENOS, SEMA5B, SEMA7A, SERPINE1, SERPINI1, SERTM1, SGK1, SHANK1, SHD, SHISA2, SLC10A4, SLC22A3, SLC22A9, SLC26A5, SLC2A12, SLC47A1, SLC6A20, SLC7A3, SLC7A7, SLFN12, SLN, SNAI2, SPARC, SPATS1, SPON1, STMN2, STYK1, SUSD5, SYNJ2, SYNPO, SYP, SYT11, SYTL5, TAGLN2, TAL1, TBX4, TCEAL5, TCEAL7, TCF21, TEK, TENT5B, TFPI2, THBD, THY1, TLL2, TMCC3, TMEM150C, TMEM47, TMSB4X, TNFRSF12A, TP53INP1, TP53INP2, TPM4, TRIB3, TRIL, TRIM38, TSPAN11, TTC29, TUBB2A, TUBB3, UNC80, UPB1, VTN, YY2, ZC2HC1A, ZFPM1, ZNF528, ZNF761, ZNF813
Column: 41467_2018_3714_MOESM5_ESM.xlsx-Sheet1-Unnamed_3
Caption: Intersection of NKX**2**  Supplementary Data 2(XLSX 50 kb)

Paper: PMC5893543
